Paper: PMC9936149
Gene lists read by software from the paper's tables and supplementary files (Rummagene). Names were converted to human gene symbols, whatever the organism studied; row order is not kept.

Column: Table_1.docx-0-ABL1
Caption: were synthesized by Integrated DNA Technology, Inc for a panel of 618 genes ( **Supplementary Table 1).**  Click here for additional data file
Genes (101): BCL2L1, ARID5B, BBC3, BCL10, ALK, CDC73, CARD11, CCNE1, BAP1, AR, BCL2L11, ASXL1, CDKN2B, CCND1, CD274, BCL6, CHD3, BUB1, AXIN2, CD276, BABAM1, CD79A, BTK, BCL2, ARID2, CDK1, CDK2, ANKRD11, CALR, APC, AURKA, BCORL1, BLK, CDC42, BARD1, BTG1, BRD4, BUB3, BAX, BCOR, AKT2, BIRC3, BRD3, CBL, ARAF, CHD2, CDK9, AMER1, AXIN1, CDK6, CDK8, BCL11A, ATRX, AKT3, BCL2L2, CDKN1B, AXL, BRCA1, BRCA2, CARM1, CCND3, ALOX12B, CDC25C, BLCAP, BRAF, BUB1B, CEBPA, ASXL2, ATR, CDK7, ARID1A, CDKN1C, AKT1, CDH1, CDK12, CDK4, ATM, EMSY, CDKN2C, BIRC5, CDK5, ABL2, BRIP1, ACVR1B, AGO2, CENPA, BMPR1A, ARFRP1, CHD4, AIP, B2M, ACVR1, AURKB, CDKN1A, CBFB, CASP8, BLM, CD79B, ARID1B, CCND2, CDKN2A

Column: Table_1.docx-0-CHEK1
Caption: were synthesized by Integrated DNA Technology, Inc for a panel of 618 genes ( **Supplementary Table 1).**  Click here for additional data file
Genes (101): EGF, ERCC3, EPAS1, DOT1L, EGFR, EPHA3, DNMT3A, EZH2, FGFR4, FAT1, CTNNA1, FLT3, CREBBP, DIRAS3, FH, EPHA5, CTLA4, DDR2, EGFL7, FGF14, CTCF, CYSLTR2, DIS3L2, TENT5C, FLT1, ERCC4, ELF3, CUL3, CTNNB1, FANCI, FGF23, FANCD2, DCUN1D1, ETV6, ESR1, ERF, ERG, CSF3R, EIF4E, FGF6, E2F1, E2F3, DROSHA, DNAJB1, FANCM, FGF4, FAT4, FGF3, EZH1, FANCB, ERBB4, FANCE, DNMT1, ERRFI1, FANCL, EXT1, ERCC2, FGFR1, EP300, ERBB2, ABRAXAS1, DICER1, CXCR4, DDB2, DAXX, FAS, FLT4, EPHA7, FANCC, DNMT3B, CRLF2, EED, FGFR3, CSF1R, CRKL, DIS3, ERBB3, EWSR1, FANCA, EPCAM, EXT2, CIC, CCNQ, CYLD, CHEK2, FANCG, FGFR2, CSDE1, EPHB1, DUSP4, FLCN, FANCF, FGF10, ETV1, FBXW7, ERCC5, FOLR3, FGF19, EIF1AX, EIF4A2, ERCC1

Column: Table_1.docx-0-FOXA1
Caption: were synthesized by Integrated DNA Technology, Inc for a panel of 618 genes ( **Supplementary Table 1).**  Click here for additional data file
Genes (101): H3-3A, IRF2, KDR, H3C6, H3C13, FRS2, INSR, H3C2, KLF4, FYN, INPPL1, GRB2, KDM6A, IDH2, FOXP1, GRIN2A, IL10, FOXL2, KDM5A, KMT2A, HOXB13, H1-2, H3C8, GPC3, HRAS, HDAC6, GNA13, IKBKE, HSP90AA1, HNF1A, IRF4, H3-4, JUN, H3C10, GSK3B, H3C12, ID3, INHA, GSTA1, CXCL8, GLI2, KAT6A, IGF1R, HDAC3, GATA4, GATA6, GATA3, GATA2, GABRA6, H3-3B, INHBA, JAK2, HDAC2, IL7R, JAK3, GPS2, KIT, IRS2, GID4, HDAC1, INPP4B, H3C11, IFNGR1, HLA-A, INPP4A, IGF2R, H3-5, HSD3B1, H3C3, H3C4, FOXA2, H2BC5, GATA1, FOXO1, FUBP1, IGF2, GNAQ, ICOSLG, GREM1, H3C1, KDM5C, GLI1, HLA-B, JAK1, GNA11, HDAC4, HDAC8, GRM3, H3C7, IGF1, H3C14, GNAS, IKZF1, KLHL6, KEL, IRS1, HGF, GOPC, ADGRA2, IDH1, KEAP1

Column: Table_1.docx-0-KMT2B
Caption: were synthesized by Integrated DNA Technology, Inc for a panel of 618 genes ( **Supplementary Table 1).**  Click here for additional data file
Genes (102): NTRK3, NF2, MSH6, PHOX2B, MUTYH, NRG1, MAPK3, PALB2, LATS2, MYO1B, PARP1, KRAS, LATS1, PAK3, MSH3, MEF2B, LYN, NOTCH1, MITF, NTHL1, PIK3C3, PRKN, MAP2K4, PDGFRB, MST1R, PDGFRA, MRE11, PIK3C2G, PAX5, NAT2, NFE2L2, NKX2-1, NEGR1, NOTCH2, LMO1, KNSTRN, PBRM1, PIK3C2B, MSI2, MDM2, KMT2C, MAPKAP1, MST1, OPRM1, MCL1, MGA, MAPK1, PAK5, MAP4K1, LZTR1, MED12, KMT2D, MDM4, NUP93, MAP2K1, MSH2, LRRK2, NTRK2, NBN, PARP3, MAP2K2, NOTCH3, NFKBIA, PAK1, NTRK1, NUF2, MTOR, PDK1, MYD88, NAT1, PGR, MAP3K13, PDCD1, NOTCH4, NF1, MYCL, NPM1, PDCD1LG2, MALT1, NCOA3, MYOD1, PDPK1, MAGI2, LRP1B, PEG3, MPL, MSI1, MYC, MAP3K1, NRAS, MLH1, NSD1, MET, MAP3K14, MDC1, MAX, PARP2, MEN1, PIK3CA, NCOR1, NKX3-1, MYCN

Column: Table_1.docx-0-PIK3CB
Caption: were synthesized by Integrated DNA Technology, Inc for a panel of 618 genes ( **Supplementary Table 1).**  Click here for additional data file
Genes (101): RAD52, SF3B1, SH2B3, PTPRS, KMT5A, RAD51B, PLK2, RYBP, PRRT2, PRKAR1A, SDHA, RECQL4, ROCK1, RPTOR, COP1, PIK3R3, PRKD1, PLK1, SETD2, RICTOR, PMAIP1, PTP4A1, PTPN11, SDHD, PREX2, PRSS8, RAC2, PMS1, PTCH1, RNF43, PPP6C, SDHAF2, PMS2, PRKCG, RRM1, PRKDC, PIK3R1, RAB35, RUNX1, RUNX1T1, SESN1, PTEN, RRAGC, PTK2, SESN2, PNRC1, RECQL, RRAS, RAD54L, PPM1D, POLD1, PIK3CG, PRDM14, RASSF1, RAF1, ROS1, PPP4R2, RAD50, RRAS2, RXRA, QKI, PIM1, RAD21, PIK3CD, RTEL1, RPS6KA1, PRDM1, RARB, SDHB, RET, RANBP2, RAC1, RB1, POLE, RAD51D, PPARG, RIT1, PRKCE, RPS6KA4, SDHC, RARA, RPS6KB2, SESN3, PTPRD, RBM10, RHBDF2, PTPRT, SH2D1A, REL, RUNX2, RAD51C, PRKCI, RPS6KB1, PIK3R2, RASA1, RHEB, RASSF8, RHOA, RAD51, PLCG2, PPP2R1A

Column: Table_1.docx-0-SHH
Caption: were synthesized by Integrated DNA Technology, Inc for a panel of 618 genes ( **Supplementary Table 1).**  Click here for additional data file
Genes (100): TEK, STAT5B, STAT5A, TSC1, TCF3, SHQ1, SOX17, TET2, TMEM127, WHR1, TOP2A, SOS1, TCF7L2, TAF1, TRAF2, ZFHX3, SNAI2, TP53, TAP1, CCN6, WNT1, VTCN1, TPX2, SMARCB1, SMO, TSC2, SLIT2, SMAD4, ELOC, TNF, WWTR1, WNT6, TP63, TNFSF11, XPC, SMARCA1, SOX2, TERT, TNFAIP3, STAT4, SLC16A7, XPO1, NSD3, STAG2, TAP2, TWIST1, SPEN, SLC19A1, TP53BP1, WT1, SRSF2, SMARCA4, TGFBR1, ZNF703, YES1, SMAD3, XPA, TOP1, SUZ12, SLX4, SOX9, ZBTB2, SNAI1, WRN, TNFRSF14, XIAP, SYK, SHOC2, STK40, SPRED1, SMARCD1, SNCAIP, TBX3, VEGFA, TMPRSS2, SPTA1, SPOP, YAP1, SOCS1, SPINK1, SRC, U2AF1, TET1, SMAD2, ZNF217, UPF1, SMYD3, TRAF7, TSHR, VHL, TUBB, XRCC2, NSD2, SUFU, WNT5A, SOX10, TGFBR2, TYMS, STK11, STAT3

Column: Table_1.docx-1-MMR
Caption: were synthesized by Integrated DNA Technology, Inc for a panel of 618 genes ( **Supplementary Table 1).**  Click here for additional data file
Genes (5): MSH2, PMS2, MLH1, MSH6, PMS1

Column: Table_1.docx-1-HR
Caption: were synthesized by Integrated DNA Technology, Inc for a panel of 618 genes ( **Supplementary Table 1).**  Click here for additional data file
Genes (9): MRE11, RAD51D, RAD51, RAD54L, RAD51B, RAD52, BRCA1, RAD50, NBN

Column: Table_1.docx-1-FA
Caption: were synthesized by Integrated DNA Technology, Inc for a panel of 618 genes ( **Supplementary Table 1).**  Click here for additional data file
Genes (7): RAD51C, BRCA2, FANCA, FANCC, BLM, BRIP1, PALB2

Column: Table_1.docx-1-Checkpoint
Caption: were synthesized by Integrated DNA Technology, Inc for a panel of 618 genes ( **Supplementary Table 1).**  Click here for additional data file
Genes (5): ATM, CHEK1, CHEK2, MDC1, ATR

Column: Table_1.docx-5-ABL1
Caption: were synthesized by Integrated DNA Technology, Inc for a panel of 618 genes ( **Supplementary Table 1).**  Click here for additional data file
Genes (34): ABL2, AURKA, CDK4, ARID1B, BRCA1, CHEK1, BUB1B, ARID1A, ALOX12B, CDK6, ARAF, ATRX, ASXL1, BCL6, BRCA2, CCND2, BCOR, CDKN2A, BCL2L11, ATM, ARID2, AKT3, ALK, AKT2, CCNE1, CEBPA, CDC73, BAP1, AKT1, ATR, CDH1, AR, APC, BRAF

Column: Table_1.docx-5-CHEK2
Caption: were synthesized by Integrated DNA Technology, Inc for a panel of 618 genes ( **Supplementary Table 1).**  Click here for additional data file
Genes (34): DICER1, EP300, EGFR, DIS3, CRKL, ERBB3, CREBBP, ERCC2, DDR2, SMAD2, FAT4, CYLD, ESR1, CDKN1A, FAS, CTNNB1, ERBB4, E2F3, EPHA3, CDK12, EPHA5, ERBB2, CSF1R, ERG, ERCC5, TENT5C, CTCF, ETV1, FAT1, DNMT3A, DNMT1, EPHB1, EZH2, CIC

Column: Table_1.docx-5-FBXW7
Caption: were synthesized by Integrated DNA Technology, Inc for a panel of 618 genes ( **Supplementary Table 1).**  Click here for additional data file
Genes (34): FLT1, FUBP1, FGFR2, FGFR3, JAK3, JAK2, FLT3, INPP4A, GATA3, GNAS, HNF1A, IL7R, GSK3B, HRAS, FLT4, HSP90AA1, IDH1, FGFR1, INSR, HDAC2, IKZF1, MAPK1, SMAD3, IGF1R, IRS2, FLCN, GATA1, FGFR4, GLI1, JAK1, IRF4, FH, GRIN2A, GNAQ

Column: Table_1.docx-5-MRE11A
Caption: were synthesized by Integrated DNA Technology, Inc for a panel of 618 genes ( **Supplementary Table 1).**  Click here for additional data file
Genes (34): NFE2L2, KDR, MTOR, MITF, MAP2K2, KDM5C, KRAS, MEN1, NOTCH1, NBN, MAGI2, KEAP1, KMT2A, NF1, MYD88, KIT, MED12, MSH6, NKX2-1, MYCN, MEF2B, POLE, PMS2, KDM6A, PPP6C, MPL, MLH1, KMT2C, MSH2, PALB2, MET, KMT2D, MYC, NF2

Column: Table_1.docx-5-NOTCH2
Caption: were synthesized by Integrated DNA Technology, Inc for a panel of 618 genes ( **Supplementary Table 1).**  Click here for additional data file
Genes (34): SF3B1, PIK3CB, PBRM1, SRSF2, PIK3CD, PNRC1, PDGFRA, RNF43, NTRK1, PARP1, PREX2, NTRK2, NOTCH3, STAG2, RAD50, PIK3C2G, ROS1, PLK2, RPS6KB1, PAX5, PHOX2B, NTRK3, PIK3CA, PTEN, NPM1, PIK3R2, PTPRD, PIK3R3, PIK3R1, PTCH1, PTPRT, PPP2R1A, PDGFRB, PRKCI

Column: Table_1.docx-5-PTPRS
Caption: were synthesized by Integrated DNA Technology, Inc for a panel of 618 genes ( **Supplementary Table 1).**  Click here for additional data file
Genes (33): TEK, YES1, STK11, RET, SETD2, SMARCA4, TGFBR2, SRC, RAF1, TMPRSS2, U2AF1, SMO, TET2, YAP1, SMAD4, TSHR, TP53, SDHB, RB1, REL, TP63, TERT, SPOP, WT1, RARA, TSC1, TSC2, RPTOR, XPO1, RICTOR, VHL, SMARCB1, TET1
